Paper: PMC9981626
Gene lists read by software from the paper's tables and supplementary files (Rummagene). Names were converted to human gene symbols, whatever the organism studied; row order is not kept.

Column: Table_2.xlsx-PBMC_diff-id
Caption: Preliminarily, we found 30 DEGs from PBMC and 142 DEGs from TISSUE samples ( **Table S2**)  Click here for additional data file
Genes (30): BPNT2 RFPL1 NRCAM ZNF587 HDGFL3 SLC7A6 ENGASE KHDC4 BCL2A1 SCN2B SLC4A10 DDX17 LSM1 GPRC5A POLR2K LRRN3 DRC11 MAN1C1 SIRT5 KLF11 ZNF184 MYBPH YKT6 CPT1A TRIM66 ST14 RUNX2 SETD5 IARS1 COQ2

Column: Table_4.xlsx-hubGenes_MMdarkolivegreen1-ADAM9
Caption: selection module member (MM) and gene significance (GS) criteria described in the methods ( **Table S4**)  Click here for additional data file
Genes (117): NELL2 ATP5MJ ITK SCO2 RNF7 GCAT ZNF442 ATP5PF SORL1 MS4A4A RPS6KA5 PMAIP1 TLE2 POLR2K LEF1 KLF11 CD36 DENND2D GCH1 RBX1 TJP2 EEIG1 LY9 MRPS15 CYBB IL6R IL7R S100A12 MAL RPS7 CD3E MBD2 DPYSL4 LAX1 AIF1 CD27 DLEC1 TCF7 PTAFR TXK EPHX2 SAR1B LSM3 COX7B TNFRSF10C GNL2 DEF8 MYOF DGCR2 MAN1C1 ATP5F1C CEBPG TXN MMP25 DBI CSF3R STAT3 ASXL2 LGALS1 MAPK9 KYNU ZC3H15 CDC25B HKDC1 CNNM3 RAB13 RAB27B KLF12 ANKRD55 ELAPOR1 APBA2 SPON1 NUP93 TMEM204 DSE COL11A2 SLC15A3 UBN1 NIPSNAP2 CAMK4 RAPGEF6 ST14 NDUFA6 BLVRA TRIM66 DDX17 FZD1 IL15 LSM1 KCNIP1 CBX7 RFPL2 OR7A10 NDE1 MAFB PRC1 XPO6 SELL UBASH3A NMB AEBP1 TRAPPC10 TSPAN5 WAS MEGF6 RPS27L ITGA4 FABP5 LAP3 FCGR3B CD86 ZBTB44 DUSP5 SLIRP DGKA EPS8 SNX4

Column: Table_3.xlsx-TISSUE_diff-id
Caption: 30 DEGs from PBMC and 142 DEGs from TISSUE samples ( Table S2 and **S3**)  Click here for additional data file
Genes (141): HTATIP2 EXOC3 HAO2 FGD6 CD59 GJA5 ERO1A PHLDA1 PNO1 RBP1 TGIF1 JPT1 NGRN ACTG2 SERPINB1 NFE2L3 S100A10 NISCH CISH OBSL1 TBX3 CORO1C OGFRL1 CLK4 FGF9 MYLIP HPSE BDH2 APBB1IP NKTR VANGL1 RBM5 SNCA SLC9D1 PRODH2 OAS3 TMEM127 ERBB4 ECT2 PTPRB COL4A4 SORBS2 CCNB1 HOXB8 RBM6 AQP2 MAFB OGN BIRC3 CLIC5 C7 EVL ASPA GALNT7 LAMA3 SKAP2 TAGLN HKDC1 PDE9A COL4A5 BMAL2 GSTA4 TNFAIP8 ALS2CL TCF21 PPP1R16B TENT5A CSAD ANXA6 PID1 SCEL CKAP2 UBE2H CSNK1E MYH11 GCLM LMO4 RAP2B MEF2D CBLB NES MICAL2 WDR4 AOPEP SULT1E1 TMEM132A RIGI GPC3 PCDH9 C14orf132 BANK1 GPRC5B CCNL2 CYB5R4 DCBLD2 ASPN TPM2 REG3A DACH1 DPP6 EXOC5 NEBL DUSP1 TMOD3 SLC12A3 OSBPL10 HMGCS2 FST MRPL44 CDCP1 MYLK NMD3 SYNGR2 TSR1 TPK1 TSC22D3 MYL9 ITGA8 TGFB2 PLA2R1 BHLHE41 DCN TGFBR3 CCN4 MECOM RAB11FIP1 KNG1 SLC22A8 COL1A2 SYT17 YWHAH CTSS KCNJ15 RAB11FIP3 SUCLG1 KCNJ10 EHD3 EMCN HNRNPA0 TKT PRELP

Column: Table_5.xlsx-hubGenes_MMlightgreen-CDCP1
Caption: (MM) and gene significance (GS) criteria described in the methods ( Table S4 and **S5**)  Click here for additional data file
Genes (17): PLA2R1 TCF21 CLIC5 NEBL TGFBR3 MAFB DACH1 PFKP MAPK10 GSTA4 TGIF1 MYLIP CORO1C DPP6 NES DENND2D PDLIM2
